Paper: PMC2784807
Gene lists read by software from the paper's tables and supplementary files (Rummagene). Names were converted to human gene symbols, whatever the organism studied; row order is not kept.

Column: 1471-2164-10-542-S14.XLS-Sheet1-Details_on_Network
Caption: 173 oligos which passed this additional criterion, 158 genes were eligible for networks and **14**  Additional file 14Top 5 networks of DEG with 1.5 fold change or greater. Top 5 networks (100 DEG) within IPA analyses associated with IMI for DEG with expression > 1.5-fold using IPA Knowledge Base  Click here for file
Genes (114): ABCC3, ACSL5, ADGRE1, AGT, ALOX5AP, ANPEP, APP, ARG2, ARID3A, ASB11, BCL2A1, BCL3, BDKRB2, BIRC3, BRD2, CALR, CASP4, CASP8, CCL2, CCR1, CCR3, CD14, CD36, CD55, CKAP4, CLSTN1, COMP, CTSC, CXCL2, CXCL6, CXCL8, CXCR2, DLC1, DNAJB11, E2F1, EIF4A1, F13A1, FASN, FGF2, FOS, GNL3, GPAM, GUSB, HLA-DRA, HMOX1, HNF4A, HSD11B1, HSP90AA1, HSPA5, HSPA8, IGF2BP2, IL10, IL10RA, IL10RB, IL15RA, IL18, IL18BP, IL1B, IL1RN, INSIG1, KCTD12, KRT19, LDHA, LEP, LIPT1, LPIN1, LPL, LTF, MARCKSL1, MEF2C, MPZL2, MXD1, NFKBIA, NOLC1, NOS2, NR4A3, OGA, OLR1, OMA1, PDPN, PEMT, PHC2, PNPLA2, PRKCB, PRKX, PTMA, PTX3, RRAD, S100A12, S100A2, SCD, SDCBP, SERPINB4, SOCS3, SOD1, SOD2, SP1, SPI1, SRGN, STEAP4, TFPI2, TLR2, TLR4, TNF, TNFAIP2, TNFAIP6, TNFAIP8, TOP1, TRAF6, UBA7, UBE2C, UBE2Q1, UCN2, ZFP36

Column: 1471-2164-10-542-S14.XLS-Sheet1-Unnamed_48
Genes (100): ACSL5, ADGRE1, ALOX5AP, ANPEP, APP, ARG2, ARID3A, ASB11, BCL2A1, BCL3, BIRC3, CALR, CASP4, CASP8, CCL2, CCR1, CCR3, CD14, CD36, CD55, CKAP4, CLSTN1, COMP, CTSC, CXCL2, CXCL6, CXCL8, CXCR2, DLC1, DNAJB11, EIF4A1, F13A1, FASN, FOS, GNL3, GPAM, HLA-DRA, HMOX1, HSP90AA1, HSPA5, HSPA8, IGF2BP2, IL10, IL10RA, IL10RB, IL15RA, IL18, IL18BP, IL1B, IL1RN, INSIG1, KCTD12, KRT19, LDHA, LIPT1, LPIN1, LPL, LTF, MARCKSL1, MEF2C, MPZL2, MXD1, NFKBIA, NOLC1, NR4A3, NREP, OGA, OLR1, PDPN, PEG3, PHC2, PNPLA2, PRKCB, PRKX, PTMA, PTX3, RRAD, S100A12, S100A2, SCD, SDCBP, SERPINB4, SOCS3, SOD1, SOD2, SPI1, SPTSSA, SRGN, STEAP4, TFPI2, TLR2, TLR4, TNF, TNFAIP2, TNFAIP6, TNFAIP8, TOP1, TRAF6, UBE2Q1, ZFP36

Column: 1471-2164-10-542.nxml--Gene_Symbol
Caption: selectin-L (SELL) and LYZ (involved in anti-microbial defense). The top down-regulated genes (-1.68 to -**2**)  List of top 10 down-regulated genes in mammary tissue due to IMI with Streptococcus uberis1LPLCD36LPIN1TRAF3IP3SLC30A4SLC31A1KRT19PEG3IGF2BP2BTN1A1
Genes (10): BTN1A1, CD36, IGF2BP2, KRT19, LPIN1, LPL, PEG3, SLC30A4, SLC31A1, TRAF3IP3

Column: 1471-2164-10-542-S2.XLS-Sheet1-Unnamed_2
Caption: A total of **2**  Additional file 2All 2,102 DEG. The file contains the complete list of DEG based on microarray analysis that includes statistical P-values and fold-change of expression for each gene due to IMI with S. uberis  Click here for file
Genes (1590): A2M, AAMDC, AATF, ABCF1, ABCG2, ABHD11, ABHD13, ABHD14A, ABHD8, ABL1, ABLIM1, ABLIM2, ABLIM3, ABRACL, ABRAXAS1, ABRAXAS2, ACACA, ACAD8, ACAP1, ACAT1, ACBD5, ACE2, ACO1, ACP2, ACP6, ACR, ACSL3, ACSL4, ACSL5, ACSS2, ACTG1, ACTN3, ACTR3, ACVR2A, ADAM15, ADAM19, ADAR, ADD1, ADGRA3, ADGRE1, ADGRF5, ADGRL4, ADIPOR2, ADPGK, ADRB2, AFAP1, AFTPH, AGRN, AHR, AIF1, AIPL1, AK2, AKAP11, AKAP12, AKIRIN2, AKT1S1, ALDH18A1, ALDH1A3, ALDH5A1, ALDH7A1, ALKBH3, ALS2, AMD1, AMH, AMIGO3, AMMECR1L, AMOT, AMOTL2, ANAPC11, ANAPC2, ANG, ANKRD22, ANKRD26, ANKRD36B, ANKRD37, ANO6, ANPEP, ANTKMT, ANTXR1, ANTXR2, AOX1, AP1AR, AP1M1, AP1M2, AP1S2, AP1S3, AP3B1, AP3S1, AP4M1, APBA3, APBB1IP, APCDD1, APEH, APEX1, API5, APOD, APOL3, APP, ARF1, ARF4, ARFGAP3, ARG2, ARHGAP28, ARHGEF1, ARHGEF25, ARHGEF26, ARID3A, ARID4A, ARIH2, ARL16, ARL6IP4, ARMC10, ARPC1A, ARPC5, ARRDC2, ARRDC4, ARX, ASAP1, ASAP3, ASB11, ASB15, ASB8, ASF1B, ASH1L, ASIC1, ASNSD1, ASPN, ATF3, ATG14, ATOSA, ATP11A, ATP13A3, ATP1B1, ATP1B3, ATP2C1, ATP5F1B, ATP5F1C, ATP5MC3, ATP5MK, ATP5PB, ATP6V0A2, ATP6V0C, ATP6V1D, ATP7A, ATPAF1, ATRAID, B2M, B3GNT8, B4GALT1, B4GALT5, BAD, BANP, BASP1, BAX, BAZ2B, BCAR1, BCL2A1, BCL2L12, BCL3, BCL6, BDH2, BECN1, BEX2, BHLHE40, BIRC3, BLCAP, BLVRB, BOLA3, BPIFB1, BTG1, BTG2, BTN1A1, BUB3, BUD23, BYSL, C19orf53, C1RL, C2CD5, C6orf120, CA2, CA8, CABIN1, CABP1, CACNB3, CACYBP, CADM1, CALCRL, CALD1, CALR, CAMK2G, CAMKK1, CAMSAP1, CAMTA2, CANX, CAP1, CAPN15, CAPZA1, CAPZA2, CARS2, CASP4, CASP7, CASP8AP2, CASP9, CAVIN3, CBFA2T3, CBLC, CBS, CBX1, CCDC117, CCDC59, CCDC71, CCDC88C, CCL2, CCL20, CCL4L1, CCL5, CCL8, CCM2, CCN2, CCNB1, CCND3, CCNG1, CCNL1, CCNT2, CCR1, CCR3, CCT2, CCT3, CD109, CD14, CD151, CD164, CD24, CD2AP, CD36, CD44, CD48, CD53, CD55, CD59, CD69, CD74, CD9, CD99, CDC20, CDC34, CDC42BPG, CDC42SE1, CDC42SE2, CDCA2, CDCA7L, CDH17, CDH5, CDHR1, CDK11A, CDK17, CDK5, CDK5RAP3, CDK8, CDKN1A, CDO1, CDON, CDV3, CEBPB, CEBPD, CEBPZ, CENPV, CFAP161, CFAP298, CGN, CHD4, CHRNA7, CHRNB4, CHRNG, CHSY1, CIC, CIDEA, CIRBP, CISD2, CITED2, CKAP4, CKS1B, CLDN16, CLDN3, CLEC2D, CLEC3B, CLK1, CLK3, CLMN, CLMP, CLSTN1, CLSTN3, CLTC, CMTM7, CNMD, CNN1, CNN2, CNOT3, CNOT6, COASY, COBLL1, COG2, COL23A1, COL6A1, COL9A1, COMP, COPB1, CORO7, COTL1, COX10, COX14, COX17, COX6C, COX7A2, COXFA4L3, CREB5, CRELD2, CREM, CRIPT, CRISPLD2, CRKL, CRNKL1, CROT, CRYAB, CRYGC, CRYL1, CRYM, CSDE1, CST3, CST6, CST7, CTBP1, CTDP1, CTDSPL, CTF1, CTNND2, CTSB, CTSC, CTSD, CTSH, CTSZ, CTTN, CUL4B, CUL7, CX3CL1, CXCL12, CXCL14, CXCL2, CXCL6, CXCL8, CXCR2, CXCR4, CYB5D2, CYCS, CYFIP2, CYP11B1, CYP27C1, CYRIB, CYYR1, DACT1, DAD1, DALRD3, DAP, DAZAP2, DBI, DCAF12, DCAF5, DCAF8, DCTN4, DDX17, DDX21, DDX27, DDX3X, DDX54, DEGS1, DENND2B, DENND2D, DENR, DERL1, DESI2, DGAT2, DHCR24, DHDDS, DHPS, DHRS12, DHRS3, DHRS9, DHRSX, DIDO1, DIMT1, DIO2, DLC1, DLD, DLG3, DLG5, DLK1, DMRT2, DMWD, DNAH9, DNAJB1, DNAJB11, DNAJB6, DNAJB9, DNAJC12, DNAJC3, DNAJC4, DNAJC8, DNASE1L1, DNMT3B, DNTTIP2, DPH2, DPH5, DPYD, DPYSL2, DTD1, DUSP1, DUSP16, DUSP6, DYNC1H1, DYNLT1, DYRK1A, E2F4, E2F6, EAF1, EBNA1BP2, ECI2, EEF1G, EEF2K, EFHB, EFHC1, EFHD2, EFNA4, EFNA5, EGLN1, EGR1, EGR2, EHBP1L1, EHF, EI24, EIF2AK2, EIF2S1, EIF3J, EIF4A1, EIF4A2, EIF4E, EIF4G1, ELANE, ELF2, ELK1, ELL, ELMOD3, ELOF1, ELOVL2, ELP3, EMX2, ENG, ENKD1, ENOX2, ENPP2, ENPP4, ENTPD8, EPHB2, EPHX2, EPHX3, EPO, EPS8L2, ERC1, ERCC5, ERGIC2, ERLEC1, ERP44, ERRFI1, ESAM, ESD, ESR1, ESR2, ETAA1, ETF1, ETV4, EVI5L, EXOC2, EXOG, EXOSC1, F13A1, FABP3, FABP4, FABP7, FADS1, FAM107A, FAM110A, FAM117A, FAM20B, FAM20C, FAM219A, FAM234A, FAM32A, FAM50A, FAM53B, FAM78B, FAM89B, FARSB, FAS, FASN, FASTKD4, FBL, FBXL17, FBXL2, FBXL3, FBXL5, FBXO3, FBXO31, FBXW2, FBXW4, FBXW8, FCF1, FCHSD1, FDXR, FERRY3, FGF7, FGFRL1, FGG, FGL2, FKBP11, FKBP3, FKBP4, FMOD, FN1, FNBP1, FOS, FOSL2, FOXP2, FOXP4, FRG1, FSCN1, FSTL1, FTH1, FUT3, FXYD1, FXYD2, FXYD6, FZD5, FZD7, G3BP2, GABRB1, GABRB3, GABRE, GAL3ST1, GAL3ST3, GALM, GALNT12, GAPDH, GAR1, GAREM2, GAS2L1, GATA3, GCFC2, GCNT2, GFPT2, GGT1, GIPC2, GLCCI1, GLG1, GLRA1, GLUD1, GMEB2, GMPPB, GNA11, GNA14, GNAI1, GNAI2, GNAI3, GNAS, GNB4, GNG11, GNG12, GNG3, GNG5, GNL3, GOT2, GP2, GPAM, GPAT3, GPR162, GRB2, GRHPR, GRID1, GRK1, GRK5, GRP, GSPT1, GSTK1, GTF2B, GTF2F2, GTF2H5, GTF2IRD1, GTPBP4, GUCY2C, GUCY2D, GUK1, GYG2, H2AC11, H2AC25, H2AJ, H4C9, HBQ1, HBZ, HDAC7, HDGF, HDLBP, HEATR1, HELB, HERPUD1, HES1, HEYL, HIC1, HIF1A, HK3, HLA-DRA, HLF, HMG20A, HMGA1, HMGA2, HMX2, HNF4G, HNRNPA3, HNRNPAB, HNRNPC, HNRNPF, HNRNPM, HNRNPU, HOOK2, HOXA9, HOXB6, HOXC9, HPRT1, HRH1, HSD11B1L, HSD17B7, HSF1, HSP90AA1, HSP90AB1, HSP90B1, HSPA2, HSPA4, HSPA5, HSPA8, HSPB2, HSPD1, HYPK, ID1, IDH1, IER2, IER3, IER5, IFIH1, IFIT5, IFITM3, IFNAR2, IFRD1, IGF1R, IGF2BP2, IGFBP5, IL10RA, IL10RB, IL12B, IL13RA1, IL15, IL15RA, IL17RC, IL18, IL18BP, IL1R2, IL1RAP, IL1RN, IL4R, IL6, ILKAP, IMMP2L, IMMT, IMPA1, ING1, INPP4B, IQGAP1, IQGAP2, IREB2, IRF6, ISOC2, ITGA6, ITGA9, ITGAV, ITGB5, ITM2B, ITPKB, JADE2, JAG2, JAK1, JUNB, KAT2A, KAT6B, KATNB1, KCNK1, KCNMA1, KCNT1, KCTD10, KCTD12, KCTD13, KDELR1, KDM3B, KDM5C, KHK, KHNYN, KIAA0930, KIAA1191, KIAA1217, KIAA2013, KIDINS220, KIFBP, KIFC3, KIR3DL1, KLC4, KLF10, KLF13, KLF2, KLHL21, KLHL22, KPNA1, KPNA3, KPNA4, KRAS, KRT17, KRT19, KSR1, KYAT1, LALBA, LAMA4, LAMP2, LAP3, LAT, LCLAT1, LCP1, LDB3, LDHA, LDLR, LEF1, LEO1, LETM1, LGR4, LIF, LILRB2, LILRB3, LIMS1, LIPT1, LLPH, LMBR1L, LMNA, LMO2, LMTK1, LONP2, LPAR4, LPCAT4, LPIN1, LPL, LRIG1, LRP10, LRRC1, LTAP1, LTF, LTV1, LUC7L3, LY6D, LYPLA1, LYZ, MAD2L2, MAGED2, MAGIX, MAGOH, MANF, MAP2K7, MAP3K8, MAPK12, MAPK1IP1L, MAPK4, MAPK6, MAPK8IP1, MAPKAP1, MAPRE1, MARCKS, MARCKSL1, MATN3, MAU2, MB, MBD6, MCCC1, MCM3AP, MDH2, MDP1, ME1, ME2, MECR, MED30, MEF2B, MEF2C, MEN1, METTL17, MFAP1, MFAP3, MGA, MGAT4B, MGP, MGST1, MIA3, MIB2, MICU1, MIDN, MIER1, MIOX, MITF, MIX23, MKNK1, MKRN2, MLST8, MME, MMP15, MMP2, MMP7, MMUT, MOB3B, MOCS2, MOG, MORF4L2, MOSPD1, MPC1, MPEG1, MPG, MPND, MPP1, MPZL1, MPZL2, MRC2, MRPL12, MRPL17, MRPL2, MRPL20, MRPL3, MRPL30, MRPL43, MRPL48, MRPL55, MRPS25, MSN, MSRB1, MTA1, MTA2, MTDH, MTG1, MTHFD2, MTHFR, MTRFR, MUC15, MUC16, MUC2, MXD1, MYBPC1, MYC, MYF5, MYH8, MYL2, MYT1, NAA25, NAA38, NAA50, NAAA, NAALADL2, NALCN, NAPA, NDFIP1, NDUFA12, NDUFA6, NDUFB2, NDUFC2, NEIL2, NEK7, NELFCD, NELL2, NFIB, NFIX, NFKB2, NFKBIA, NGRN, NICN1, NINJ1, NIPBL, NLRC3, NME1, NMRK2, NMT2, NOAZFP, NOB1, NOCT, NOL6, NOLC1, NOP53, NOP56, NOS2, NOXA1, NPC1, NPEPL1, NPEPPS, NPLOC4, NPM1, NQO1, NR4A3, NRAS, NREP, NRP2, NSD1, NSD3, NSFL1C, NT5E, NTF4, NUCLEOLIN, NUDT11, NUDT12, NUP155, NUP37, NUP88, NUPR1, NXPE3, OBSL1, ODF1, ODF2, OGA, OGT, OLR1, ONECUT3, OPRD1, ORMDL3, OS9, OSBPL1A, OSER1, OTUD5, OVOL2, OXSR1, P2RX5, P2RY10, P4HA1, PAAF1, PACSIN3, PAFAH1B1, PAGE4, PAIP2, PAK2, PALM2AKAP2, PANK3, PARD3B, PARM1, PARP14, PARP16, PARP9, PATZ1, PBRM1, PBX3, PBXIP1, PCBD1, PCDHGA11, PCF11, PCM1, PCNA, PDE1A, PDE6H, PDGFB, PDHA1, PDIA3, PDIA4, PDK4, PDLIM1, PDPN, PDPR, PDZRN3, PEA15, PEG3, PER1, PES1, PEX11A, PFDN4, PFDN5, PFDN6, PFN1, PGM3, PGS1, PHC2, PHF11, PHF6, PHLDA1, PHLPP1, PHYH, PHYHD1, PI4K2A, PI4KA, PIAS4, PICALM, PIF1, PIGT, PIK3AP1, PIK3C2G, PKIG, PKN1, PLA1A, PLA2G12A, PLAC8, PLAU, PLAUR, PLCG1, PLEKHH3, PLEKHO1, PLEKHO2, PLK2, PLPBP, PLPP1, PLPP2, PLPP3, PLSCR1, PLXND1, PMM2, PNOC, PNPLA2, POLE4, POLR1F, POLR2E, POLR2F, POLR3B, POMGNT1, PON3, POP7, POU2F1, PPIF, PPIH, PPL, PPM1J, PPM1K, PPP1CA, PPP1R15B, PPP1R3C, PPP1R9B, PPP2CB, PPP2R1A, PPP2R2A, PPP2R2B, PPP2R3C, PPP2R5D, PPP2R5E, PPP3R1, PPT2, PRADC1, PRDM2, PRDX1, PRDX5, PREP, PRKAA2, PRKAB1, PRKAG1, PRKAR1A, PRKAR2B, PRKCA, PRKCZ, PRKD2, PRKX, PRL, PRMT1, PRPF38A, PRPS1, PRPSAP2, PRXL2A, PRXL2B, PSAT1, PSD3, PSMA1, PSMA2, PSMA5, PSMB2, PSMB4, PSMB5, PSMB8, PSMC4, PSMD14, PSME2, PSME3, PSMF1, PSMG2, PSMG3, PSORS1C2, PSPC1, PSTPIP2, PTBP3, PTGES3, PTGR3, PTGS2, PTHLH, PTMA, PTN, PTPA, PTPN3, PTPRC, PTS, PTX3, PUM3, PYGL, QKI, QRICH1, QRSL1, RAB10, RAB11A, RAB1A, RAB1B, RAB20, RAB3IP, RAB5C, RAB5IF, RAB7A, RAB8B, RABGEF1, RAC1, RAC2, RAD51B, RAMAC, RAMP2, RAN, RAP2B, RAPGEF1, RARS1, RASA1, RASGRP3, RASGRP4, RASSF4, RBBP5, RBM14, RBM22, RBM23, RBM39, RBMS1, RBMS2, RCN1, RCN2, RDH11, RECQL5, RELB, REPIN1, REST, RETN, RETREG1, RETREG2, REV1, REX1BD, REXO2, RGCC, RGL1, RGMB, RGS2, RHBDD2, RHBDF2, RHOH, RHPN2, RIMKLA, RIPK1, RIPK2, RMDN3, RMND5A, RNF122, RNF145, RNF149, RNF7, RNF8, RNPEP, RNPS1, ROGDI, RP9, RPF2, RPL26, RPL35, RPL41, RPLP1, RPS12, RPS15A, RPS18, RPS6KA3, RPS6KC1, RPUSD3, RRAD, RRAGA, RRAGD, RRS1, RSL1D1, RSL24D1, RYBP, S100A11, S100A12, S100A2, S100A9, SACM1L, SAMD1, SAMHD1, SARM1, SART3, SCAMP4, SCARB2, SCCPDH, SCD, SCRIB, SCRN3, SDC2, SDCBP, SDHD, SEC11A, SEC14L1, SEC22A, SEC24D, SEC61G, SEC62, SELENOP, SELENOS, SELL, SELP, SEMA3C, SEMA3E, SEMA3G, SEMA4D, SEPHS2, SEPTIN11, SERPINB4, SERPINH1, SERTAD4, SETD6, SF3A2, SF3B4, SF3B5, SF3B6, SFXN3, SGCA, SGSH, SH2B1, SH3BGRL2, SH3BGRL3, SH3BP4, SH3RF1, SHF, SHLD1, SHOX2, SHTN1, SI, SIGLEC5, SIGMAR1, SIL1, SIPA1L2, SIRT6, SKA2, SKAP2, SKIL, SLAIN2, SLC11A2, SLC12A3, SLC16A1, SLC16A7, SLC17A5, SLC18A3, SLC19A1, SLC20A1, SLC25A16, SLC25A21, SLC25A5, SLC27A6, SLC29A1, SLC2A3, SLC30A4, SLC31A2, SLC33A1, SLC34A2, SLC35A2, SLC35E1, SLC37A1, SLC38A12, SLC38A2, SLC39A1, SLC39A14, SLC39A4, SLC39A6, SLC3A2, SLC44A2, SLC5A10, SLC68A1, SLC6A3, SLC6A9, SLC71A2, SLC7A6OS, SLCO4A1, SLU7, SMAD3, SMARCC1, SMARCE1, SMC3, SMPD1, SMU1, SMURF1, SNAI2, SNRNP40, SNRPB, SNRPE, SNRPG, SNW1, SNX3, SNX5, SOAT1, SOCS3, SOCS6, SOD1, SOD2, SON, SORBS1, SORBS2, SOX9, SP140, SPCS3, SPG21, SPHK2, SPI1, SPIDR, SPINT1, SPIRE1, SPR, SPRY1, SPTBN1, SPTLC2, SPTLC3, SPTSSA, SREK1IP1, SRGAP1, SRGN, SRI, SRL, SRP14, SRPK1, SRRM1, SRRM2, SRRT, SRSF2, SRSF9, SSH2, ST3GAL1, STAMBP, STARD13, STAT1, STAT3, STK17A, STK40, STT3A, STX3, STX5, STX6, STX8, SUGP2, SULF2, SUMO3, SUPT5H, SUPT6H, SUSD6, SWAP70, SYCP3, SYN1, SYNCRIP, SYNE3, SYPL1, TACSTD2, TAF1D, TAF6L, TAF7, TAP1, TAPBP, TARBP1, TARS1, TBC1D13, TBC1D17, TBC1D5, TBX2, TCEAL2, TCTA, TENT4B, TENT5B, TENT5C, TEX264, TFDP1, TFG, TFPI2, TGFBI, TGFBR2, TGIF1, TGM3, THAP3, THBS1, THOC6, THY1, TIA1, TIMM10, TIMM17A, TIMM23, TIMM8B, TIMP1, TIMP3, TIPE1, TLN1, TLN2, TLNRD1, TLR2, TLR4, TMA7, TMCC1, TMCC3, TMED2, TMED9, TMEM106B, TMEM106C, TMEM125, TMEM135, TMEM147, TMEM158, TMEM169, TMEM184C, TMEM201, TMEM243, TMEM25, TMEM256, TMEM50B, TMEM70, TMEM80, TMEM9, TMPO, TMX1, TMX2, TNFAIP2, TNFAIP6, TNFAIP8, TNFRSF18, TNFRSF1A, TNFRSF6B, TNIP1, TNN, TNRC6B, TNRC6C, TNS2, TOMM20, TOMM40L, TOMM7, TOP1, TOP3B, TOR1AIP1, TP53INP2, TPD52L1, TPM4, TPRA1, TPSB2, TPT1, TRAF3, TRAF3IP3, TRAPPC3, TRDMT1, TREM1, TREX1, TRIM13, TRIM25, TRIM28, TRIM3, TRIM37, TRIP10, TRIR, TRNAU1AP, TROAP, TRPM4, TSC1, TSFM, TSKU, TSLP, TSPO, TSR1, TSR2, TTYH1, TUBA1A, TUBB6, TUSC1, TVP23B, TXN, TXNIP, TXNL4B, UBE2A, UBE2E3, UBE2I, UBE2Q1, UBE2T, UBE3A, UBN1, UBTD2, UBTF, UFL1, UGDH, UHRF1, UHRF2, UNC93A, USF1, USP16, USP21, UTP14A, VAMP2, VAMP8, VARS1, VASN, VASP, VCAM1, VCP, VGLL1, VLDLR, VMP1, VPS11, VPS18, VPS29, WARS1, WDR12, WDR41, WDR44, WIPI1, WIPI2, WLS, WNT7A, WRN, WSB2, WTAP, WWC3, WWP2, WWTR1, XBP1, XCL1, XDH, XPNPEP1, XPO6, XRCC6, YARS1, YBEY, YIPF4, YIPF6, YOD1, YPEL3, YTHDF2, YWHAB, YWHAG, YWHAZ, ZBED4, ZBTB38, ZBTB4, ZBTB47, ZC3H15, ZC3HAV1, ZCCHC14, ZCCHC17, ZDHHC13, ZDHHC2, ZFAND3, ZFAND5, ZFP36, ZFP36L1, ZFP36L2, ZFYVE21, ZFYVE26, ZMAT2, ZMYND8, ZNF277, ZNF281, ZNF347, ZNF521, ZNF532, ZNF593, ZNF598, ZNF622, ZNF639, ZNF672, ZNF677, ZNF687, ZNF75D, ZNF783, ZNF786, ZNFX1, ZPR1, ZSWIM6, ZSWIM8, ZYX
